Paper: PMC7058035
Gene lists read by software from the paper's tables and supplementary files (Rummagene). Names were converted to human gene symbols, whatever the organism studied; row order is not kept.

Column: mco-12-04-0299.nxml--Upregulated_genes
Caption: downregulated genes each based on the combined ES score which can be seen in **Table II**  Top 10 upregulated and downregulated signature genesKLF6PODXLGNG7TUSC3BAG4GCNT2SCP2PODXL2NRXN1TNFRSF8
Genes (10): ALOX5AP, SPOCK1, CD14, TINAGL1, OASL, PLAT, ACAA2, IVD, TPP1, GYG1

Column: mco-12-04-0299.nxml--Downregulated_genes
Caption: downregulated genes each based on the combined ES score which can be seen in **Table II**  Top 10 upregulated and downregulated signature genesKLF6PODXLGNG7TUSC3BAG4GCNT2SCP2PODXL2NRXN1TNFRSF8
Genes (10): BAG4, TUSC3, TNFRSF8, PODXL, SCP2, GCNT2, GNG7, KLF6, PODXL2, NRXN1
